Paper: PMC4417167
Gene lists read by software from the paper's tables and supplementary files (Rummagene). Names were converted to human gene symbols, whatever the organism studied; row order is not kept.

Column: supp_gkv256_nar-00176-z-2015-File009.xlsx-Sheet1-Gene
Caption: SUPPLEMENTARY DATA
Genes (22): ESR1, IRGM, TNFAIP2, DHFR, KRAS, HTR3E, MTMR3, MYCL, CHST3, HLA-G, IL1A, HTR1B, MDM4, BMPR1B, RYR3, TCF21, FGF20, SLITRK1, TLR7, EFNA1, AGTR1, HLA-C

Column: gkv256.nxml--Gene
Caption: illustrated in Figure 1. The preprocessing steps produced a total of 93 3′UTRs containing 1**2**  Top COPD-related miR-TSV predictions by SubmiRineSPG21ETFDHDIP2AASPRV1MRPL20GTF3C4ZNF419HDAC7SCAMP4PHLPP2
Genes (10): ZNF419, ASPRV1, MRPL20, ETFDH, SPG21, HDAC7, PHLPP2, DIP2A, SCAMP4, GTF3C4

Column: supp_gkv256_nar-00176-z-2015-File010.xlsx-COPD_miRTSVs_tsv-Genename
Caption: SUPPLEMENTARY DATA
Genes (92): UBE2L3, HDAC7, PHLPP2, TTC3, WBP1L, SMUG1, EPHX2, TMEM213, COPS7A, SECISBP2L, TYMS, ELOVL7, FOXRED1, RABEP1, PPIE, STARD9, LGALS8, HNRNPAB, PKD1L2, DCUN1D2, PGAP6, TEX261, H6PD, ETFDH, CTIF, SPG21, DNAJC27, SEC14L4, CCDC32, PDGFD, PKDREJ, LRRC57, PPHLN1, ZBTB33, SMIM8, ELOF1, SCARA3, TREML4, C1RL, SLC18A2, HDDC2, IYD, KCNAB1, ARCN1, JKAMP, FAM162A, TMEM176B, ZFAND2A, TAMM41, NPEPL1, ASPRV1, PGAP3, CAMK2D, C2orf69, GTF3C4, SRPRA, ANKMY2, ZNF707, CERS2, XRRA1, MKRN2, PKP1, FBXW8, TXNL4B, MLXIPL, GNAI1, SCAMP4, ZNF419, TTLL6, SERPINB9, NDUFAF8, EPDR1, NUDT4, KLHL26, ZNF138, METAP1D, TACSTD2, TIRAP, HPS1, DIP2A, CARS2, TRPM7, ZNF565, PLXDC1, SLU7, XPC, TMEM143, SNX16, FGFBP3, MRPL20, TRMO, PALD1
